Source: Rummagene, which extracts columns of genes from supplementary tables. Genes are given as human symbols even where the study used another organism, and not in the table's order.

Genes (924): ABHD13, ABHD17A, ABHD2, ABHD5, ABHD6, ACVR1, ADAM15, ADAM23, ADCY1, ADCY9, ADGRB3, ADO, AGGF1, AGO1, AGO4, AGPAT3, AHCYL1, AHCYL2, AHNAK2, AIDA, AIFM2, AJUBA, AKT2, AMMECR1, ANGPTL2, ANKRD12, ANKRD13A, ANKRD28, ANKRD33B, ANKRD52, ANO8, ANXA7, AP1G1, AP3S1, APLN, APPL2, ARB2A, ARF6, ARHGAP42, ARHGAP44, ARHGAP5, ARHGEF18, ARHGEF7, ARID4B, ARK2N, ARMC1, ASH1L, ASPH, ASPNAT, ATG14, ATG7, ATOH8, ATP11A, ATP11B, ATP1B1, ATPAF1, ATXN1, ATXN1L, AURKA, AXIN1, AZIN1, B3GALNT2, B3GALT2, B4GALT5, BACH1, BACH2, BAG4, BAZ1A, BAZ2A, BBX, BCAP31, BCL2L11, BCL2L13, BCOR, BCORL1, BDP1, BEND3, BEND6, BICRAL, BLOC1S5, BLTP3A, BMP7, BNIP2, BRD1, BRWD3, BSN, BTAF1, C1GALT1, C21orf91, C2CD2, C2CD4C, C2orf68, C6orf47, CABLES2, CACFD1, CACNA1G, CACNA1H, CADM2, CADPS, CADPS2, CALCOCO1, CALM3, CAMKK2, CAPN2, CBFA2T2, CCDC167, CCDC47, CCDC85C, CCNG2, CCNY, CCT6A, CD2AP, CD83, CDC37L1, CDC42, CDC42BPA, CDC42EP2, CDCA7L, CDH20, CDH8, CDK19, CDK6, CELF2, CEND1, CEP63, CEP85L, CERK, CFL2, CHD1, CHD7, CHD9, CHGA, CHM, CHORDC1, CHST10, CILK1, CISD1, CLASP2, CLEC16A, CNEP1R1, CNN2, CNOT6L, CNST, COCH, COL5A1, COPS2, CPD, CPEB3, CPSF6, CREB5, CRKL, CSDC2, CSE1L, CSNK1G3, CSTF2T, CTBP1, CTDSP2, CTDSPL, CTSF, CTTNBP2, CTTNBP2NL, CUL3, CUL4A, CUX1, CXADR, CXCL12, CYB5R4, CYYR1, DAB2IP, DAG1, DBN1, DCAF8, DCBLD2, DCLK1, DCLK2, DCP1A, DCP2, DDX3X, DENND11, DENND1A, DENND4B, DESI1, DESI2, DEXI, DFFB, DHX40, DIP2C, DIPK2A, DIRAS1, DIRAS2, DLGAP1, DMXL1, DNAJB1, DNAJB12, DNAJB5, DNAJC4, DNAL1, DOK6, DR1, DSP, DSTYK, DTNA, DTX2, DUS2, DUSP10, DUSP4, DUSP5, DUSP8, DVL2, E2F6, E2F7, EDIL3, EFCAB14, EFNA2, EFNA3, EFNB2, EFR3A, EGR2, EHBP1L1, EIF2S3, EIF4G2, ELAVL3, ELMOD2, ELOVL1, ELOVL2, EML3, EMSY, ENHO, ENTPD7, EPC2, EPHA7, EPHB3, EPS8, ERBB4, ERBIN, ESRRA, ESRRG, ETFB, EZH2, FAM117B, FAM167A, FAM20C, FAM222B, FAM76B, FAM78A, FAM81A, FAT3, FBN2, FBXL17, FBXL7, FBXO33, FBXW7, FGD4, FGF9, FHIP2B, FHL3, FKBP1A, FKBP4, FLVCR2, FMNL2, FNBP1L, FNDC5, FNIP1, FOXK1, FOXN3, FOXP4, FRMD6, FRS2, FRY, FSTL1, FURIN, FUT9, FXYD6, FZD3, GALNT1, GAN, GAREM1, GCA, GDAP2, GFPT1, GIGYF1, GJC1, GK5, GLCE, GLIS2, GLRX3, GLS, GM2A, GNA13, GOLGA3, GORASP2, GPAM, GPATCH8, GPCPD1, GPD2, GPR137B, GPR180, GPR85, GRAMD4, GREB1, GREM2, GRIA1, GRIP1, GRK6, GRM2, GSK3B, GTPBP10, GUCY1A2, GULP1, GXYLT1, H3-3B, HAS3, HCFC2, HCN2, HCRT, HDX, HEG1, HERPUD2, HIP1R, HIPK2, HLTF, HMGN3, HNRNPA3, HNRNPDL, HNRNPU, HOXC4, HTT, HYCC2, IBTK, ICMT, IDE, IDH1, IFT20, IFT56, IGFBP5, IGLON5, IKZF1, IKZF4, IMPA2, IMPACT, INAFM1, ING2, INPP5A, INTS2, IQSEC1, IRS2, ITGA5, ITGA9, ITPRID2, JADE1, JDP2, JMY, KAT2B, KAT5, KCNB2, KCNC1, KCND2, KCTD12, KDELR3, KDM1A, KDM4A, KDM5B, KDM7A, KHDC4, KIAA1671, KIF3B, KIT, KLF11, KLF12, KLF15, KLHL17, KLHL28, KLHL3, KMT2A, KPNA1, LAPTM4B, LATS2, LBH, LBX1, LEMD2, LEMD3, LEPROT, LHFPL2, LIFR, LIMCH1, LMBR1L, LMTK2, LPCAT1, LRATD1, LRCH1, LRP12, LRP6, LRRC10B, LRRC20, LRRC4, LRRN3, LRRTM4, LUZP1, LZTS3, MAF, MAFK, MAML1, MAN2A1, MAP2K4, MAP3K1, MAP3K13, MAP3K14, MAP3K2, MAP3K20, MAP4K2, MAPK10, MAPK1IP1L, MAPKAPK2, MARCHF7, MARCHF9, MARK1, MARK3, MASP1, MAST4, MAX, MBD2, MBD6, MBNL2, MBOAT2, MBTPS2, MCTS1, MED1, MED14, MED27, MEF2A, MEGF9, METTL9, MGAT5B, MGRN1, MIA3, MIER3, MIMS2, MINAR1, MKRN2, MLC1, MLXIP, MOB4, MOSMO, MRGBP, MSANTD2, MSI1, MSRB3, MTDH, MTF1, MTFR1, MTMR4, MTSS1, MTUS2, MXD1, MXRA7, MYO1B, MYO1C, MYO1D, NAA15, NAA25, NAB2, NACC2, NATD1, NBEA, NBEAL2, NCK1, NCKAP5, NCLN, NCOA1, NCOA2, NCOA3, NDST1, NECAB3, NECAP1, NECTIN1, NEFH, NEFL, NETO1, NEUROD1, NEUROD4, NF1, NFASC, NFATC1, NFYB, NFYC, NHERF2, NINL, NIPA1, NIPBL, NKAIN1, NKAPD1, NLGN4X, NLGN4Y, NOTCH1, NOVA1, NPC1, NR3C1, NREP, NRG3, NRP1, NRXN3, NSF, NSG1, NSUN4, NT5DC2, NTAQ1, NUBPL, NUCKS1, NUDCD3, NXT2, OPCML, OSBP2, OSBPL3, OSBPL8, OSER1, OSGEP, OSTM1, OTUD7B, OXR1, OXSR1, PAFAH1B2, PAIP1, PANX2, PAQR3, PAQR7, PARD3, PARP8, PAXBP1, PCDH9, PCGF5, PCMTD1, PDCD6, PDCD6IP, PDCL, PDE10A, PDE1B, PDE4A, PDE4D, PDE7A, PDLIM3, PDS5A, PEX3, PFKFB4, PGM2, PGP, PHACTR4, PHC3, PHF20, PHF3, PHIP, PHLDB2, PHLPP2, PHTF2, PIAS2, PIK3R3, PIP4K2C, PIP4P2, PIP5KL1, PITPNA, PITPNM2, PKDCC, PKN2, PLA2G15, PLEKHA5, PLEKHA8, PLEKHB2, PLEKHG3, PLEKHO2, PLK2, PLXNA2, PLXNA3, PLXNB2, PMEPA1, PNKD, POLR2C, PPCS, PPM1E, PPP1CB, PPP1R14B, PPP1R16B, PPP1R7, PPP1R9A, PPP2R5C, PPP4R3A, PPP5C, PPP6R2, PRADC1, PRDM16, PRKAA1, PRKAB1, PRKAB2, PRKAG2, PRKAR2B, PRKD3, PRR36, PRRT4, PRTG, PTBP1, PTGES2, PTGFRN, PTN, PTP4A3, PTPN14, PTPN2, PTPN5, PTPRD, PURA, PURB, PXN, QKI, QSER1, RAB11A, RAB11B, RAB35, RAB8A, RAB9A, RAC1, RAD52, RALBP1, RANBP2, RANBP9, RAP2C, RAPGEF5, RASSF8, RAVER2, RBBP6, RBM12, RBM24, RBM27, RBM41, RCAN2, RCC1, RCN3, RCOR2, RELL1, RELL2, REPIN1, RETREG3, REXO1, RFTN1, RGMB, RHOBTB1, RIC1, RIC8B, RICTOR, RIMKLA, RIMKLB, RIMS3, RIMS4, RMND5A, RNF10, RNF138, RNF141, RNF150, RNF152, RNF157, RNF39, RNF4, RNF6, RPGRIP1L, RPL15, RPL28, RRAGD, RREB1, RRM2B, RSBN1, RSKR, RWDD4, SAR1B, SATB2, SBK1, SBNO1, SCAF11, SCRT1, SCRT2, SDR39U1, SECISBP2L, SELENOT, SEMA3B, SEMA4D, SEPTIN1, SERBP1, SERINC5, SERP1, SESTD1, SETD1B, SETD7, SEZ6L2, SFMBT2, SFXN5, SGCG, SGO1, SGPL1, SGTB, SH3PXD2B, SHANK2, SHC3, SHISA9, SHISAL1, SHROOM2, SIK2, SIPA1L2, SIPA1L3, SKI, SLC12A2, SLC12A5, SLC12A6, SLC16A6, SLC19A2, SLC1A5, SLC22A23, SLC24A3, SLC25A5, SLC30A4, SLC35A1, SLC35A4, SLC35E2B, SLC39A13, SLC43A2, SLC44A1, SLC45A3, SLC4A7, SLC6A6, SLC6A8, SLC6A9, SLMAP, SLX4, SMARCA5, SMC1A, SMC6, SMURF1, SNAP91, SNAPC1, SNN, SNRK, SNX25, SNX27, SOCS6, SORL1, SOX11, SP1, SPATA13, SPATS2, SPHK2, SPOCK2, SPTLC1, SPTLC2, SPTY2D1, SRC, SRGAP3, SRPK2, SRPRA, SRSF6, SS18, SSBP3, SSR1, SSX2IP, ST13, ST18, ST6GAL2, STAC, STAC2, STK11, STK35, STK38, STK38L, STK40, STRBP, STRN, STX17, STX1B, STXBP5L, STYX, SUB1, SUZ12, SV2A, SWT1, SYNCRIP, SYNDIG1, SYNJ1, SYT1, SZRD1, TAB3, TADA2B, TAF15, TAFA5, TARDBP, TBC1D1, TBC1D12, TBCE, TBL1XR1, TCF12, TCF3, TCF4, TEAD1, TECPR2, TEF, TENT4A, TET3, TFAP2A, THNSL1, THRB, TJP1, TMED5, TMEM132B, TMEM135, TMEM170B, TMEM218, TMEM229B, TMEM33, TMEM50B, TMEM87B, TMF1, TMPO, TMX1, TNFAIP1, TNRC6B, TNXB, TOP1, TOR1B, TOX3, TPBGL, TPCN1, TRAF3, TRAM2, TRIM23, TRIM3, TRIM33, TRIM36, TRIM67, TRMT2B, TRMT6, TRMT9B, TRPS1, TSC22D2, TSLIG3A, TSN, TSNAX, TSPAN33, TSSK6, TTC28, TTC9, TULP4, TUT1, TWIST1, UBE2G1, UBE2G2, UBE2H, UBE2K, UBE2W, UBE2Z, UBE3C, UBN2, UBTD2, UBXN4, UGP2, ULK2, URB2, USF2, USP28, USP30, USP36, USP38, USP45, USP46, VARS1, VASH2, VKORC1, VMA21, VPS36, VPS37A, WBP1L, WNT7A, WSB1, WWC1, WWP2, XPO4, XRN1, XRRA1, YBX1, YBX3, YIPF6, YTHDC1, YTHDF3, ZBTB18, ZBTB21, ZBTB34, ZBTB38, ZBTB4, ZBTB44, ZBTB47, ZBTB7A, ZBTB7B, ZC3H12C, ZC3H3, ZC3H6, ZCCHC2, ZDHHC1, ZDHHC21, ZDHHC3, ZDHHC5, ZEB2, ZFP36L2, ZFYVE16, ZMAT4, ZMYM2, ZMYM5, ZMYND11, ZNF148, ZNF217, ZNF280C, ZNF326, ZNF385A, ZNF449, ZNF512, ZNF516, ZNF619, ZNF652, ZNF654, ZNF710, ZNF76, ZNF770, ZNHIT6, ZZEF1
Column: mmc2.xlsx-MIR137_NPC-Geneid; mmc2.xlsx-MIR137_NPC-Gene_Symbol
Caption: ancestry? To address these questions, we have compiled 10 gene sets (Tables 1 and **S1**)  Table S1. List of genes in each gene set used for PRS analysis, related to Table 1, Figures 1, 2, 4, and 5

Genes (985): ABCG4, ABHD13, ABHD17A, ABHD2, ABHD5, ABHD6, ABTB1, ACVR1, ADAM15, ADAM23, ADCY1, ADCY2, ADCY9, ADGRB3, ADO, AGGF1, AGO1, AGO4, AGPAT3, AHCYL1, AHCYL2, AHNAK2, AHR, AIDA, AIFM2, AJUBA, AKT2, AMMECR1, ANGPTL2, ANKRD12, ANKRD13A, ANKRD28, ANKRD33B, ANKRD52, ANO8, ANXA7, AP1G1, AP3S1, APLN, APPL2, ARB2A, ARF6, ARHGAP31, ARHGAP42, ARHGAP44, ARHGAP5, ARHGEF18, ARHGEF7, ARID4B, ARK2N, ARMC1, ASH1L, ASPH, ASPNAT, ATG14, ATG7, ATOH8, ATP11A, ATP11B, ATP1B1, ATP2B2, ATPAF1, ATXN1, ATXN1L, AURKA, AXIN1, AZIN1, B3GALT2, B4GALT5, BACH1, BACH2, BAG4, BAZ1A, BAZ2A, BBX, BCAP31, BCL11A, BCL11B, BCL2L11, BCL2L13, BCOR, BCORL1, BDP1, BEND3, BEND6, BICRAL, BLOC1S5, BLTP3A, BMP7, BNIP2, BRD1, BRWD3, BSN, BTAF1, C11orf87, C1GALT1, C21orf91, C2CD2, C2CD4C, C2orf68, C6orf47, CABLES2, CACFD1, CACNA1C, CACNA1G, CACNA1H, CACNA1I, CACNB2, CADM2, CADPS, CADPS2, CALCOCO1, CALM3, CALN1, CAMK2A, CAMKK2, CAPN2, CBFA2T2, CCDC167, CCDC47, CCDC85C, CCNG2, CCNY, CCT6A, CD2AP, CD83, CDC37L1, CDC42, CDC42BPA, CDC42EP2, CDCA7L, CDH20, CDH8, CDK19, CDK6, CELF2, CEND1, CEP63, CEP85L, CERK, CFL2, CHD1, CHD7, CHD9, CHGA, CHM, CHORDC1, CHST10, CILK1, CISD1, CLASP2, CLEC16A, CNEP1R1, CNN2, CNOT6L, CNST, COCH, COL5A1, COPS2, CPD, CPEB3, CPSF6, CREB5, CRKL, CSDC2, CSE1L, CSNK1G3, CSTF2T, CTBP1, CTDSP2, CTDSPL, CTSF, CTTNBP2, CTTNBP2NL, CUL3, CUL4A, CUX1, CXADR, CXCL12, CYB5R4, CYYR1, DAB2IP, DAG1, DBN1, DCAF8, DCBLD2, DCLK1, DCLK2, DCP1A, DCP2, DDX3X, DENND11, DENND1A, DENND1B, DENND4B, DESI1, DESI2, DFFB, DHX40, DIP2C, DIPK2A, DIRAS1, DIRAS2, DLGAP1, DMXL1, DNAJB1, DNAJB12, DNAJB5, DNAJC4, DNAL1, DOK6, DR1, DSP, DSTYK, DTNA, DTX2, DUS2, DUSP10, DUSP4, DUSP5, DUSP8, DVL2, E2F6, E2F7, EDIL3, EFCAB14, EFEMP2, EFNA2, EFNA3, EFNB2, EFR3A, EGR2, EHBP1L1, EIF2S3, EIF4G2, ELAVL3, ELFN2, ELMOD2, ELOVL1, ELOVL2, EML3, EMSY, ENHO, ENTPD7, EPC2, EPHA5, EPHA7, EPHA8, EPHB3, EPS8, ERBB4, ERBIN, ESRRA, ESRRG, ETFB, EZH2, FAM117B, FAM135B, FAM167A, FAM20C, FAM222B, FAM76B, FAM78A, FAM81A, FAT3, FBN2, FBXL17, FBXL7, FBXO32, FBXO33, FBXW7, FGD4, FGF11, FGF9, FHIP2B, FHL3, FKBP1A, FKBP4, FMNL2, FNBP1L, FNDC5, FNIP1, FOXK1, FOXN3, FOXP2, FOXP4, FRMD6, FRS2, FRY, FSTL1, FURIN, FUT9, FXYD6, FZD3, GABBR2, GALNT1, GAN, GAREM1, GCA, GDAP2, GFPT1, GIGYF1, GJC1, GK5, GLCE, GLIS2, GLRX3, GLS, GM2A, GNA13, GOLGA3, GORASP2, GPAM, GPATCH8, GPCPD1, GPR137B, GPR180, GPR26, GPR85, GPR88, GRAMD4, GREB1, GREM2, GRIA1, GRIA4, GRIN2A, GRIP1, GRK6, GRM2, GRM5, GSK3B, GTPBP10, GUCY1A2, GXYLT1, H3-3B, HAPLN2, HAS3, HCFC2, HCN2, HCRT, HDX, HEG1, HERC3, HERPUD2, HEY2, HIC1, HIP1R, HIPK2, HLTF, HMGCLL1, HMGN3, HNRNPA3, HNRNPDL, HNRNPU, HOXC4, HTT, HYCC2, IBTK, ICMT, IDE, IDH1, IFT20, IFT56, IGFBP5, IGLON5, IKZF4, IMPA2, IMPACT, INAFM1, ING2, INPP5A, INTS2, IQSEC1, IRS2, ITGA5, ITGA9, ITPRID2, JADE1, JADE2, JDP2, JMY, KAT2B, KAT5, KCNB2, KCNC1, KCND2, KCNJ3, KCNMB2, KCTD12, KDELR3, KDM1A, KDM4A, KDM5B, KDM7A, KHDC4, KIAA1671, KIF3B, KIT, KLF11, KLF12, KLF15, KLF2, KLF4, KLHL17, KLHL28, KLHL3, KMT2A, KPNA1, LAPTM4B, LATS2, LBH, LBX1, LDLRAD4, LEMD2, LEMD3, LEPROT, LGI3, LHFPL2, LIFR, LIMCH1, LMBR1L, LMTK2, LPCAT1, LRATD1, LRCH1, LRP12, LRP6, LRRC10B, LRRC20, LRRC4, LRRN3, LRRTM4, LURAP1L, LUZP1, LUZP2, LZTS3, MAF, MAFK, MAML1, MAN2A1, MAP2K4, MAP3K1, MAP3K13, MAP3K14, MAP3K2, MAP3K20, MAP4K2, MAPK10, MAPK1IP1L, MAPKAPK2, MARCHF7, MARCHF9, MARK1, MARK3, MASP1, MAST4, MAX, MBD2, MBD6, MBNL2, MBOAT2, MBTPS2, MCTS1, MED1, MED14, MED27, MEF2A, MEGF9, METTL9, MGAT5B, MGRN1, MIA3, MID2, MIER3, MIMS2, MINAR1, MKRN2, MLC1, MLXIP, MOB4, MOSMO, MRGBP, MSANTD2, MSI1, MSRB3, MTDH, MTF1, MTFR1, MTMR4, MTSS1, MTUS2, MXD1, MXRA7, MYO1B, MYO1C, MYO1D, NAA15, NAA25, NAB2, NACC2, NATD1, NBEA, NBEAL2, NCK1, NCKAP5, NCLN, NCOA1, NCOA2, NCOA3, NDST1, NECAB3, NECAP1, NECTIN1, NEFH, NEFL, NETO1, NEUROD1, NEUROD4, NF1, NFASC, NFIA, NFIB, NFIX, NFYB, NFYC, NHERF2, NINL, NIPA1, NIPBL, NKAIN1, NKAPD1, NLGN4X, NLGN4Y, NOTCH1, NOVA1, NPC1, NR3C1, NREP, NRG2, NRG3, NRP1, NRXN1, NRXN3, NSF, NSG1, NSUN4, NT5DC2, NTAQ1, NUBPL, NUCKS1, NUDCD3, NXT2, OPCML, OSBP2, OSBPL3, OSBPL8, OSER1, OSGEP, OSTM1, OTUD7B, OXR1, OXSR1, PAFAH1B2, PAIP1, PANX2, PAQR3, PAQR7, PARD3, PARP8, PAXBP1, PCDH9, PCGF5, PCMTD1, PDCD6, PDCD6IP, PDCL, PDE10A, PDE1B, PDE4A, PDE4D, PDE7A, PDGFRA, PDLIM3, PDS5A, PDZD2, PEX3, PFKFB4, PGM2, PGP, PHACTR4, PHC3, PHF20, PHF3, PHIP, PHLDB2, PHLPP2, PHTF2, PIAS2, PIK3R3, PIP4K2C, PIP4P2, PIP5KL1, PITPNA, PITPNM2, PKDCC, PKN2, PLA2G15, PLCB1, PLEKHA5, PLEKHA8, PLEKHB2, PLEKHG3, PLEKHO2, PLK2, PLXNA2, PLXNA3, PLXNB2, PMEPA1, PNKD, POLR2C, PPCS, PPM1E, PPP1CB, PPP1R14B, PPP1R16B, PPP1R7, PPP1R9A, PPP2R5C, PPP4R3A, PPP5C, PPP6R2, PRADC1, PRDM16, PRKAA1, PRKAB1, PRKAB2, PRKAG2, PRKAR2B, PRKD3, PRR36, PRRT4, PRTG, PTBP1, PTGES2, PTGFRN, PTN, PTP4A3, PTPN14, PTPN5, PTPRD, PURA, PURB, PXN, QKI, QSER1, RAB11A, RAB11B, RAB35, RAB8A, RAB9A, RAC1, RAD52, RALBP1, RANBP2, RANBP9, RAP2C, RAPGEF5, RASSF8, RAVER2, RBBP6, RBM12, RBM24, RBM27, RBM41, RCAN2, RCC1, RCN3, RCOR2, RELL1, RELL2, REPIN1, RETREG3, REXO1, RFTN1, RGMB, RGS6, RGS7BP, RHOBTB1, RIC1, RIC8B, RICTOR, RIMKLA, RIMKLB, RIMS3, RIMS4, RMND5A, RNF10, RNF138, RNF141, RNF150, RNF152, RNF157, RNF180, RNF39, RNF4, RNF6, RPGRIP1L, RPL15, RPL28, RRAGD, RREB1, RRM2B, RSBN1, RSKR, RWDD4, SAR1B, SATB2, SBK1, SBNO1, SCAF11, SCN2A, SCRT1, SCRT2, SDR39U1, SECISBP2L, SELENOT, SEMA3B, SEMA4D, SEPTIN1, SERBP1, SERINC5, SERP1, SESTD1, SETD1B, SETD7, SEZ6L2, SFMBT2, SFXN5, SGO1, SGPL1, SGTB, SH3BP5, SH3PXD2B, SHANK2, SHC3, SHISA9, SHISAL1, SHROOM2, SIK2, SIPA1L2, SIPA1L3, SKI, SLC12A2, SLC12A5, SLC12A6, SLC16A6, SLC17A6, SLC19A2, SLC1A5, SLC22A23, SLC24A3, SLC25A5, SLC30A4, SLC35A1, SLC35A4, SLC35E2B, SLC39A13, SLC43A2, SLC44A1, SLC45A3, SLC4A7, SLC6A1, SLC6A15, SLC6A17, SLC6A6, SLC6A8, SLC6A9, SLC8A1, SLMAP, SLX4, SMARCA5, SMC1A, SMC6, SMURF1, SNAP91, SNAPC1, SNN, SNRK, SNX25, SNX27, SOCS6, SORL1, SOX11, SOX6, SP1, SPATA13, SPATS2, SPHK2, SPOCK2, SPRY3, SPTBN4, SPTLC1, SPTLC2, SPTY2D1, SRC, SRGAP3, SRPK2, SRPRA, SRSF6, SS18, SSBP3, SSR1, SSX2IP, ST13, ST18, ST6GAL2, STAC, STAC2, STK11, STK35, STK38, STK38L, STK40, STRBP, STRN, STX17, STX1B, STXBP5L, STYX, SUB1, SULF1, SUZ12, SV2A, SWT1, SYN2, SYN3, SYNCRIP, SYNDIG1, SYNJ1, SYT1, SZRD1, TAB3, TADA2B, TAF15, TAFA5, TARDBP, TBC1D1, TBC1D12, TBL1XR1, TCF12, TCF3, TCF4, TEAD1, TECPR2, TEF, TENT4A, TET3, TFAP2A, THNSL1, THRB, TJP1, TLCD4, TMED5, TMEM132B, TMEM135, TMEM170B, TMEM218, TMEM229B, TMEM33, TMEM50B, TMEM87B, TMF1, TMPO, TMX1, TNFAIP1, TNRC6B, TNXB, TOP1, TOR1B, TOX3, TPBGL, TPCN1, TRAF3, TRAM2, TRIM23, TRIM3, TRIM33, TRIM36, TRIM67, TRMT2B, TRMT6, TRPC3, TRPS1, TSC22D2, TSLIG3A, TSN, TSNAX, TSPAN33, TSSK6, TTC28, TTC9, TULP4, TUT1, TWIST1, UBE2G1, UBE2G2, UBE2H, UBE2K, UBE2W, UBE2Z, UBE3C, UBN2, UBTD2, UBXN4, UGP2, ULK2, UNC79, URB2, USF2, USP28, USP30, USP36, USP38, USP46, VARS1, VASH2, VAX1, VKORC1, VMA21, VPS36, VPS37A, VWA5B2, WBP1L, WIF1, WNT7A, WSB1, WWC1, WWP2, XPO4, XRN1, YBX1, YBX3, YIPF6, YTHDC1, YTHDF3, ZBTB18, ZBTB21, ZBTB34, ZBTB38, ZBTB4, ZBTB44, ZBTB47, ZBTB7A, ZBTB7B, ZC3H12C, ZC3H3, ZC3H6, ZCCHC2, ZDHHC1, ZDHHC21, ZDHHC3, ZDHHC5, ZEB2, ZFP36L2, ZFYVE16, ZMAT4, ZMYM2, ZMYM5, ZMYND11, ZNF148, ZNF217, ZNF280C, ZNF326, ZNF385A, ZNF385D, ZNF449, ZNF512, ZNF516, ZNF652, ZNF654, ZNF710, ZNF76, ZNF770, ZNHIT6, ZZEF1
Column: mmc2.xlsx-MIR137_GABA-Geneid; mmc2.xlsx-MIR137_GABA-Gene_Symbol_x
Caption: ancestry? To address these questions, we have compiled 10 gene sets (Tables 1 and **S1**)  Table S1. List of genes in each gene set used for PRS analysis, related to Table 1, Figures 1, 2, 4, and 5

Genes (1032): ABCG4, ABHD13, ABHD17A, ABHD2, ABHD5, ABHD6, ABTB1, ACSL6, ACVR1, ADAM15, ADAM23, ADCY1, ADCY2, ADCY9, ADGRB3, ADO, AGGF1, AGO1, AGO4, AGPAT3, AHCYL1, AHCYL2, AHNAK2, AHR, AIDA, AIFM2, AJUBA, AKT2, AMMECR1, ANGPTL2, ANKRD12, ANKRD13A, ANKRD28, ANKRD33B, ANKRD44, ANKRD52, ANO8, ANXA7, AP1G1, AP1S3, AP3S1, APLN, APPL2, ARB2A, ARF6, ARHGAP31, ARHGAP42, ARHGAP44, ARHGAP5, ARHGEF18, ARHGEF7, ARID4B, ARK2N, ARMC1, ASH1L, ASPH, ASPNAT, ATG14, ATG7, ATOH8, ATP11A, ATP11B, ATP1B1, ATP2B2, ATPAF1, ATXN1, ATXN1L, AURKA, AXIN1, AZIN1, B3GALT2, B4GALT5, BACH1, BACH2, BAG4, BAZ1A, BAZ2A, BBX, BCAP31, BCL11A, BCL11B, BCL2L11, BCL2L13, BCOR, BCORL1, BDP1, BEND3, BEND6, BICRAL, BLOC1S5, BLTP3A, BMP7, BNIP2, BRD1, BRWD3, BSN, BTAF1, C11orf87, C1GALT1, C1QTNF3, C21orf91, C2CD2, C2CD4C, C2orf68, C6orf47, CABLES2, CACFD1, CACNA1C, CACNA1G, CACNA1H, CACNA1I, CACNB2, CADM2, CADPS, CADPS2, CALCOCO1, CALM3, CALN1, CAMK2A, CAMKK2, CAPN2, CBFA2T2, CCDC167, CCDC47, CCDC85C, CCNG2, CCNY, CCT6A, CCZ1B, CD2AP, CD83, CDC37L1, CDC42, CDC42BPA, CDC42EP2, CDCA7L, CDH12, CDH20, CDH8, CDK19, CDK6, CEACAM19, CELF2, CEND1, CEP63, CEP85L, CERK, CFL2, CHD1, CHD7, CHD9, CHGA, CHM, CHORDC1, CHST10, CILK1, CISD1, CLASP2, CLEC16A, CNEP1R1, CNN2, CNOT6L, CNST, CNTN3, COCH, COL5A1, COPS2, CPD, CPEB3, CPNE8, CPSF6, CREB5, CRKL, CSDC2, CSE1L, CSNK1G3, CSTF2T, CTBP1, CTDSP2, CTDSPL, CTSF, CTTNBP2, CTTNBP2NL, CUL3, CUL4A, CUX1, CXADR, CXCL12, CYB5R4, CYYR1, DAB2IP, DAG1, DBN1, DCAF8, DCBLD2, DCDC2, DCLK1, DCLK2, DCP1A, DCP2, DDX3X, DENND11, DENND1A, DENND1B, DENND4B, DESI1, DESI2, DEXI, DFFB, DHX40, DIP2C, DIPK2A, DIRAS1, DIRAS2, DLGAP1, DMXL1, DNAJB1, DNAJB12, DNAJB5, DNAJC4, DNAL1, DOK6, DR1, DSP, DSTYK, DTNA, DTX2, DUS2, DUSP10, DUSP4, DUSP5, DUSP8, DVL2, E2F6, E2F7, EDIL3, EFCAB14, EFEMP2, EFNA2, EFNA3, EFNB2, EFR3A, EHBP1L1, EIF2S3, EIF4G2, ELAVL3, ELFN2, ELMOD2, ELOVL1, ELOVL2, EML3, EML6, EMSY, EN2, ENHO, ENTPD7, EPC2, EPHA5, EPHA7, EPHA8, EPHB3, EPS8, ERBB4, ERBIN, ESRRA, ESRRG, ETFB, EZH2, FAM117B, FAM135B, FAM167A, FAM20C, FAM222B, FAM76B, FAM78A, FAM81A, FAT3, FBN2, FBXL17, FBXL7, FBXO32, FBXO33, FBXW7, FGD4, FGF11, FGF9, FHIP2B, FHL3, FKBP1A, FKBP4, FMNL2, FNBP1L, FNDC5, FNIP1, FOXK1, FOXN3, FOXP2, FOXP4, FRS2, FRY, FSTL1, FURIN, FUT9, FXYD6, FZD3, GABBR2, GALNT1, GAN, GAREM1, GCA, GDAP2, GFPT1, GIGYF1, GIT2, GJC1, GK5, GLCE, GLIS2, GLRX3, GLS, GM2A, GNA13, GOLGA3, GORASP2, GPAM, GPATCH8, GPCPD1, GPD2, GPR137B, GPR158, GPR180, GPR26, GPR85, GPR88, GRAMD4, GREB1, GREM2, GRIA1, GRIA4, GRIN2A, GRIP1, GRK6, GRM2, GRM5, GSK3B, GTPBP10, GUCY1A2, GULP1, GXYLT1, H3-3B, HAPLN2, HAS3, HCFC2, HCN2, HCRT, HDX, HEG1, HERC3, HERPUD2, HEY2, HIC1, HIP1R, HIPK2, HLTF, HMGCLL1, HMGN3, HNRNPA3, HNRNPDL, HNRNPU, HOXC4, HTT, HYCC2, IBTK, ICMT, IDE, IDH1, IFT20, IFT56, IGFBP5, IGLON5, IKZF1, IKZF4, IMPA2, IMPACT, INAFM1, ING2, INPP5A, INTS2, IQSEC1, IRS2, ISM2, ITGA5, ITGA9, ITPRID2, JADE1, JADE2, JDP2, JMY, KAT2B, KAT5, KCNA2, KCNB2, KCNC1, KCND1, KCND2, KCNH1, KCNJ3, KCNMB2, KCTD12, KDELR3, KDM1A, KDM4A, KDM5B, KDM7A, KHDC4, KIAA1671, KIF3B, KIT, KLF11, KLF12, KLF15, KLF2, KLF4, KLHL17, KLHL28, KLHL3, KMT2A, KPNA1, LAPTM4B, LATS2, LBH, LBX1, LDLRAD4, LEMD2, LEMD3, LEPROT, LGI3, LHFPL2, LIFR, LIMCH1, LMBR1L, LMTK2, LPCAT1, LRATD1, LRCH1, LRP12, LRP6, LRRC10B, LRRC20, LRRC4, LRRN3, LRRTM4, LURAP1L, LUZP1, LUZP2, LZTS3, MAF, MAFK, MAML1, MAN2A1, MAP2K4, MAP3K1, MAP3K13, MAP3K14, MAP3K2, MAP3K20, MAP4K2, MAPK10, MAPK1IP1L, MAPKAPK2, MARCHF7, MARCHF9, MARK1, MARK3, MASP1, MAST4, MAX, MBD2, MBD6, MBNL2, MBOAT2, MBTPS2, MCTS1, MED1, MED14, MED27, MEF2A, MEGF11, MEGF9, METTL9, MGAT5B, MGLL, MGRN1, MIA3, MID2, MIER3, MIMS2, MINAR1, MKRN2, MLC1, MLXIP, MOB4, MOSMO, MPP1, MRGBP, MSANTD2, MSI1, MSRB3, MTDH, MTF1, MTFR1, MTMR4, MTSS1, MTUS2, MXD1, MXRA7, MYO1B, MYO1C, MYO1D, NAA15, NAA25, NAB2, NACC2, NATD1, NBEA, NBEAL2, NCK1, NCKAP5, NCLN, NCOA1, NCOA2, NCOA3, NDST1, NECAB3, NECAP1, NECTIN1, NEFH, NEFL, NETO1, NEUROD1, NEUROD2, NEUROD4, NF1, NFASC, NFATC1, NFIA, NFIB, NFIX, NFYB, NFYC, NHERF2, NINL, NIPA1, NIPBL, NKAIN1, NKAPD1, NLGN4X, NLGN4Y, NOTCH1, NOVA1, NPC1, NR3C1, NREP, NRG2, NRG3, NRP1, NRXN1, NRXN3, NSF, NSG1, NSUN4, NT5DC2, NTAQ1, NUBPL, NUCKS1, NUDCD3, NXT2, OPCML, OSBP2, OSBPL3, OSBPL8, OSER1, OSGEP, OSTM1, OTUD7B, OXR1, OXSR1, PAFAH1B2, PAIP1, PANX2, PAQR3, PAQR7, PARD3, PARP8, PAXBP1, PCDH9, PCGF5, PCMTD1, PDCD6, PDCD6IP, PDCL, PDE10A, PDE1B, PDE4A, PDE4D, PDE7A, PDLIM3, PDS5A, PDZD2, PEX3, PFKFB4, PGM2, PGP, PHACTR4, PHC3, PHF20, PHF3, PHIP, PHLPP2, PHTF2, PIAS2, PIK3R3, PIP4K2C, PIP4P2, PIP5KL1, PITPNA, PITPNM2, PKDCC, PKN2, PLA2G15, PLCB1, PLEKHA5, PLEKHA8, PLEKHB2, PLEKHG3, PLEKHO2, PLK2, PLXNA2, PLXNA3, PLXNB2, PMEPA1, PNKD, POLR2C, PPARGC1A, PPARGC1B, PPCS, PPM1E, PPP1CB, PPP1R14B, PPP1R16B, PPP1R7, PPP1R9A, PPP2R5C, PPP4R3A, PPP5C, PPP6R2, PRADC1, PRDM16, PRKAA1, PRKAB1, PRKAB2, PRKAG2, PRKAR2B, PRKD3, PRR16, PRR36, PRRT4, PRTG, PTBP1, PTGES2, PTGFRN, PTN, PTP4A3, PTPN14, PTPN2, PTPN5, PTPRD, PURA, PURB, PXN, QKI, QSER1, RAB11A, RAB11B, RAB35, RAB8A, RAB9A, RAC1, RAD52, RALBP1, RANBP2, RANBP9, RAP2C, RAPGEF5, RAPH1, RASGRF1, RASIP1, RASSF8, RAVER2, RBBP6, RBM12, RBM24, RBM27, RBM41, RBMS3, RCAN2, RCC1, RCN3, RCOR2, RELL1, RELL2, REPIN1, RETREG3, REXO1, RFTN1, RGMB, RGS6, RGS7BP, RHOBTB1, RIC1, RIC8B, RICTOR, RIMKLA, RIMKLB, RIMS3, RIMS4, RMND5A, RNF10, RNF138, RNF141, RNF150, RNF152, RNF157, RNF180, RNF39, RNF4, RNF6, RORA, RPGRIP1L, RPL15, RPL28, RRAGD, RREB1, RRM2B, RSBN1, RSKR, RWDD4, SAR1B, SATB2, SBK1, SBNO1, SCAF11, SCN1A, SCN1B, SCN2A, SCRT1, SCRT2, SDR39U1, SEC31B, SECISBP2L, SELENOT, SEMA3B, SEMA4D, SEPTIN1, SERBP1, SERINC5, SERP1, SESTD1, SETD1B, SETD7, SEZ6L2, SFMBT2, SFXN5, SGCG, SGK1, SGPL1, SGTB, SH3BP5, SH3PXD2B, SHANK2, SHC3, SHISA9, SHISAL1, SHROOM2, SIK1, SIK2, SIPA1L2, SIPA1L3, SKI, SLC12A2, SLC12A5, SLC12A6, SLC16A6, SLC17A6, SLC19A2, SLC1A5, SLC22A23, SLC24A2, SLC24A3, SLC25A5, SLC30A4, SLC35A1, SLC35A4, SLC35E2B, SLC39A13, SLC43A2, SLC44A1, SLC45A3, SLC46A3, SLC4A7, SLC5A7, SLC6A1, SLC6A15, SLC6A17, SLC6A6, SLC6A8, SLC6A9, SLC8A1, SLMAP, SLX4, SMARCA5, SMC1A, SMC6, SMURF1, SNAP91, SNAPC1, SNN, SNRK, SNX25, SNX27, SOCS6, SORL1, SOX11, SOX6, SP1, SPATA13, SPATS2, SPHK2, SPOCK2, SPRY3, SPTB, SPTBN4, SPTLC1, SPTLC2, SPTY2D1, SRC, SRGAP3, SRPK2, SRPRA, SRSF6, SS18, SSBP3, SSR1, SSX2IP, ST13, ST6GAL2, STAC, STAC2, STK11, STK35, STK38, STK38L, STK40, STRBP, STRN, STX17, STX1B, STXBP5L, STYX, SUB1, SULF1, SUZ12, SV2A, SWT1, SYN2, SYN3, SYNCRIP, SYNDIG1, SYNJ1, SYT1, SZRD1, TAB3, TADA2B, TAF15, TAFA5, TARDBP, TBC1D1, TBC1D12, TBL1XR1, TCF12, TCF3, TCF4, TDRD7, TEAD1, TECPR2, TEF, TENT4A, TET3, TFAP2A, TFAP2C, THNSL1, THRB, TJP1, TLCD4, TMC7, TMED5, TMEM132B, TMEM135, TMEM170B, TMEM218, TMEM229B, TMEM33, TMEM50B, TMEM87B, TMF1, TMPO, TMX1, TNFAIP1, TNRC6B, TNXB, TOP1, TOR1B, TOX3, TPBGL, TPCN1, TRAF3, TRAM2, TRIM23, TRIM3, TRIM33, TRIM36, TRIM67, TRMT2B, TRMT6, TRMT9B, TRPC3, TRPS1, TSC22D2, TSLIG3A, TSN, TSNAX, TSPAN33, TSSK6, TTC28, TTC9, TULP4, TUT1, TWIST1, UBE2G1, UBE2G2, UBE2H, UBE2K, UBE2W, UBE2Z, UBE3C, UBN2, UBTD2, UBXN4, UGP2, ULK2, UNC79, URB2, USF2, USP28, USP30, USP36, USP38, USP45, USP46, VARS1, VASH2, VAX1, VKORC1, VMA21, VPS36, VPS37A, VWA5B2, WBP1L, WNT7A, WSB1, WWC1, WWP2, XPO4, XRN1, XRRA1, YBX1, YBX3, YIPF6, YTHDC1, YTHDF3, ZBTB18, ZBTB21, ZBTB34, ZBTB38, ZBTB4, ZBTB44, ZBTB47, ZBTB7A, ZBTB7B, ZC3H12C, ZC3H3, ZC3H6, ZCCHC2, ZDHHC1, ZDHHC21, ZDHHC3, ZDHHC5, ZEB2, ZFP36L2, ZFPM2, ZFYVE16, ZMAT4, ZMYM2, ZMYM5, ZMYND11, ZNF148, ZNF217, ZNF280C, ZNF326, ZNF385A, ZNF385D, ZNF449, ZNF512, ZNF516, ZNF619, ZNF652, ZNF654, ZNF710, ZNF76, ZNF770, ZNHIT6, ZZEF1
Column: mmc2.xlsx-MIR137_DA-Geneid
Caption: ancestry? To address these questions, we have compiled 10 gene sets (Tables 1 and **S1**)  Table S1. List of genes in each gene set used for PRS analysis, related to Table 1, Figures 1, 2, 4, and 5

Paper: PMC8283158 (part 2 of 4)
